Paper: PMC10722859
Gene lists read by software from the paper's tables and supplementary files (Rummagene). Names were converted to human gene symbols, whatever the organism studied; row order is not kept.

Column: 12964_2023_1390_MOESM1_ESM.docx-0-Gene_symbol
Caption: ubiquitin ligases that mediated the ubiquitination of SNAP25 were identified and depicted in Fig. **1**  Additional file 1: Table S1. The putative E3 ubiquitin ligase predicted by UbiBrowser. Fig S1. (A) The amino acid sequence of SNAP25. Pale blue denotes lysines (K). Pink denotes ubiquitination sites of SNAP25 predicted by CKSAAP_UbSite webserver: K69, K184, K189 and K201. (B) Prediction score of each lysine. Fig S2. (A) SH-SY5Y cells were treated with siRNA negative control or three specific siRNAs against TNFAIP1 for 36 h. The most efficient fragment was screened using RT-qPCR (n = 3). **P < 0.01 vs siNC. GAPDH served as a housekeeping gene. Three potential siRNA sequences targeting human TNFAIP1 mRNA (NM_021137): siTNFAIP1#1 (5′-GGUUGGGCAACAAGUAUGUTT-3′), siTNFAIP1#2 (5′-CAAAGUAUUACCUCAUCCATT-3′), siTNFAIP1#3 (5′-CCGAAUCUAUGAGGAGACATT-3′). The negative control siRNA sequence was 5′-GAGTATGAGTCGGATGACGTAGCCA-3′. (B) CCK-8 assay showing the effect of siTNFAIP1 on SH-SY5Y cell viability (n = 3). *P < 0.05, **P < 0.01, one-way ANOVA test. Fig S3. Densitometric quantification of WB in Fig 3D (n = 4). *P < 0.05, **P < 0.01, one-way ANOVA test. Fig S4. (A) WB analysis confirmed that HT22 cells successfully overexpressed TNFAIP1 (n = 3). **P < 0.01, one-way ANOVA test. (B) CCK-8 assay showing the effect of TNFAIP1 on HT22 cell viability (n = 3). *P < 0.05, **P < 0.01, one-way ANOVA test. Fig S5. Densitometric quantification of WB in Fig 3H (n = 4). *P < 0.05, **P < 0.01, one-way ANOVA test. Fig S6. (A) WB analysis confirmed that HT22 cells successfully overexpressed SNAP25 (n = 3). **P < 0.01, one-way ANOVA test. (B) CCK-8 assay showing the effect of TNFAIP1 and SNAP25 on HT22 cell viability (n = 3). **P < 0.01, one-way ANOVA test. Fig S7. (A-B) HT22 cells were treated with shRNA negative control or three specific shRNAs against TNFAIP1 and SNAP25 for 36 h. The most efficient fragment was screened using WB (n = 3). **P < 0.01 vs shNC. GAPDH served as a loading control. Three potential shRNA sequences targeting mouse TNFAIP1 (NM_009395) and SNAP25 (NM_011428): shTNFAIP1#1 (5′-GGAAAGCACTTTGGCACCATCTTGA-3′), shTNFAIP1#2 (5′-CAGGCTCATTGAATCCTCCACAAAG-3′), shTNFAIP1#3 (5′-CGTCGCATTCATGTCAAGCGCTATA-3′); shSNAP25#1 (5′-GAGAGTAAAGATGCTGGCATCAGGA-3′), shSNAP25#2 (5′-GAGGAAGGGATGGACCAAATCAATA-3′), shSNAP25#3 (5′-CAGAATCGCCAGATCGACAGGATCA-3′). The negative control shRNA sequence was 5′-GGATGGATCTACTTCACCAAGCGA-3′. (C) Representative immunofluorescence image of AAV9-hSyn-shTNFAIP1 and AAV9-hSyn-shSNAP25 infection in the mouse hippocampus (40×, bar: 200 μm)
Genes (44): ASB2 BARD1 BAZ1B CADPS2 CBL CBX4 CBX8 CISH CREBBP CRYAB EP300 FZR1 GNB1 HSPA8 IBTK MARCHF9 MDM2 MNAT1 NEDD4 NEDD4L PAFAH1B1 PCGF2 PML PPIL2 PRKN RANBP2 RING1 RNF216 RPH3AL SMURF1 SMURF2 SOCS5 SOCS7 STC1 STUB1 SYTL4 SYVN1 TEP1 TNFAIP1 TRIM27 TTC3 UBE3C VHL WDTC1
